Gene lists read by software from the paper's tables and supplementary files (Rummagene). Names were converted to human gene symbols, whatever the organism studied; row order is not kept.

Genes (12): CCNA2, CDC20, CNTNAP3C, DAAM2, DEFA4, DENND11, ESPL1, RPS20, SHISA8, SOX5, TCEA3, ZNF860
Column: 41380_2024_2844_MOESM11_ESM.docx-1-Unnamed_1

Genes (6): H2AC14, H3C12, INHBA, NFIL3, TK1, VNN1
Column: 41380_2024_2844_MOESM11_ESM.docx-2-Unnamed_1

Genes (18): AK1, ARF3, CAPZA1, CDH6, CKM, CNTFR, CRKL, DSC3, EHD3, FGG, FHL1, JUP, LAMB2, LMNA, LTBP2, PGLYRP1, POF1B, SERPINB3
Column: 41380_2024_2844_MOESM12_ESM.docx-0-Unnamed_1

Genes (12): A2ML1, CDH2, FAH, FCN2, HBA1, HBB, MMP9, PDCD1LG2, PGD, SLC2A1, SLC4A1, VEGFC
Column: 41380_2024_2844_MOESM12_ESM.docx-1-Unnamed_1

Paper: PMC12092249
